Paper: PMC1360101
Gene lists read by software from the paper's tables and supplementary files (Rummagene). Names were converted to human gene symbols, whatever the organism studied; row order is not kept.

Column: pbio.0040073.st006.doc-0-Unnamed_0
Caption: in the entire genome (C→T/G→A transitions) that are often associated with ancient DNA modifications (**Tables S6**)  Genome-Specific Nonsynonymous and Synonymous Substitutions Inferred by Pairwise Comparisons of Protein-Coding Genes from TwoM. primigenius Genomes (DQ316067 versus NC_007596) and Polarized withE. maximus (DQ316068) SequenceA large number of nonsynonymous substitutions was observed in theND2 gene (seven nonsynonymous versus two synonymous mutations in NC_007596 accumulated in a short ~360-bp region; whereas the DQ316067 sequence determined in this study had zero nonsynonymous and one synonymous substitution in the same gene).(38 KB DOC)  Click here for additional data file
Genes (13): MT-ATP6, MT-ATP8, MT-CO1, MT-CO2, MT-CO3, MT-CYB, MT-ND1, MT-ND2, MT-ND3, MT-ND4, MT-ND4L, MT-ND5, MT-ND6
